Paper: PMC3391375
Source: Rummagene, which extracts columns of genes from supplementary tables. Genes are given as human symbols even where the study used another organism, and not in the table's order.

Column: bmjopen-2012-000944.nxml--RP_split
Caption: nucleotide polymorphism (SNP), and genotype criteria, respectively. M1 is subset of data referenced in **table 1**  Single-factor LR models based directly off male and female RP tree split criteria (see figures 1 and 2)p ValuePrimaryGNRH1APOC3ACVR2BFTOIL6
Genes (5): ACVR2B GNRH1 APOC3 FTO IL6
